Paper: PMC12368249
Source: Rummagene, which extracts columns of genes from supplementary tables. Genes are given as human symbols even where the study used another organism, and not in the table's order.

Column: 41467_2025_62637_MOESM9_ESM.xlsx-Fig_7d-Unnamed_6
Genes (22): ONECUT2, ONECUT3, NR4A3, SST, PDZD2, RASGRF1, ONECUT1, NEFH, GABRE, SLC5A7, GABRQ, RET, FOS, GRIN1, VGF, GABRG3, C1QL1, LHX2, RHOJ, VAMP1, PTH2, SHC3
